Source: Rummagene, which extracts columns of genes from supplementary tables. Genes are given as human symbols even where the study used another organism, and not in the table's order.

Genes (7): BAG6, C6orf47, CLIC1, GPANK1, MSH5, PRB3, WHR1
Column: main.nxml--Parameter
Caption: assumption therein can be presented as: (1)S˙=G−G1G2I+ASN−G8SE˙=G1G2I+ASN−G4+G8EI˙=1−G3G4E−G5+G6+G8IA˙=G3G4E−G10+G7+G8AH˙=G5I+G10A−G11+G9+G8HR˙=G6I+G7A+G11+G9H−G8Rwith initial condition (2)S(0),E(0),I(0),A(0),H(0),R(0)≥0.The parameters value defined in **Table 1**  Values and descriptions of the parameters (based on data [28])GG1G2G3G4G5G6G7G8G9G10G11

Paper: PMC8401151
